Gene lists read by software from the paper's tables and supplementary files (Rummagene). Names were converted to human gene symbols, whatever the organism studied; row order is not kept.

Genes (7): E2F1, PIK3IP1, UNC119B, LPAR6, PPP1R1B, HPN, VKORC1
Column: 13148_2026_Article_2048.nxml-Table_4-Gene

Genes (1062): CERS4, PPARGC1B, USP22, FOXJ3, EEIG1, RASL12, LASP1NB, TTC22, CSNK2B, ITPK1, KLF13, ADO, CSF2RB, NOTCH1, TRPC4AP, FAM181B, KIF5C, XPO6, NADSYN1, RIPOR2, DCUN1D2, CORO2B, RHOC, ARF1, KCP, ERG, SELENOT, HLA-DMA, NFKBIE, SFSWAP, EVC2, PXMP4, RAD52, MAPK13, NWD1, CD300A, SLC5A4, DUSP23, KLHDC7B, HNRNPA2B1, RCAN2, ZMIZ1, PABPC4, SLC19A1, GPR55, GRM2, PITPNM1, RAB11A, NADK, ATP9A, MGAT2, PSMA7, RPS6KA4, DGKD, CXCR5, KCNN4, C1QTNF3, DHRS13, NT5C1A, DIABLO, IQCN, PLEKHF1, PRDX5, C1orf174, PRDM16, JADE1, IL17RC, SLC2A1, ULK4, SETD1B, POLQ, RNF39, CCDC92, ELP6, ADARB1, HNRNPF, BMF, ANXA4, ARVCF, ADRA2A, FKBP1A, PRR29, GPX1, CACNA2D4, GNG11, AVPR1B, COLEC12, ITGB2, PHF20, RIN3, PAOX, SIK2, CTSD, MRTO4, KLHL6, FBXL16, TOGARAM2, LPIN1, CYSTM1, SHANK1, IRF5, MRM2, SOCS3, TLE3, CBX7, ADAMTS2, HTR2B, SLC38A10, ST6GAL2, CREB3L4, APH1B, KCTD2, SPATA33, CYTIP, CC2D2A, ACOT2, CD38, HK3, FOXA3, PCCA, IL3, SRGAP3, KIF3C, STK24, RPTOR, JAG2, BABAM2, ARRB1, ITIH1, HS6ST1, F2RL1, CRTAC1, ROR1, MNMIP1, MCRIP2, BCAR3, FGF18, PPP1CB, HPS4, RBM26, ARL3, NKX2-6, LSP1, ZP1, SORCS2, CSF3R, HDAC4, CLSTN1, SEL1L3, LZTS2, LHPP, PYROXD1, PRDM10, NRROS, ADH1C, C4orf36, DOK4, CSRNP1, SCUBE2, LRRC8D, ASNS, IMMP2L, PRX, CLDN10, ABTB1, ADTRP, CYTH4, HTT, TPM1, PTK6, DDHD1, LYN, SRRM2, UXS1, ZKSCAN3, KCNIP3, NDUFS5, LPAR6, TMEM114, ATP5MJ, MXD3, TBCD, ANAPC16, NRG2, CRYGN, PPIL2, MACROD1, CYGB, FBRSL1, SLC29A1, SPSB1, FAM222B, ARHGEF1, SIAH3, RUNX3, MIB2, POLR2I, USP2, ATP11A, KCNJ11, PRSS23, BRD9, C3orf18, EDN2, PKM, CSNK1G2, RAB34, TNIP2, PARP1, NFKBIA, HS3ST3B1, FGR, DYNC2I1, ARPC1B, FOXI2, FNBP1, RNF216, MBNL2, SCYL1, IRF2BP1, ZDHHC14, SFRP5, KRT8, CRACR2A, DHRS3, OR2B6, PGAP3, WWOX, MTRFR, ABR, POLR2F, PAX5, COQ8B, AMZ1, ACSF2, ARHGDIA, MANF, BCL2, PRKAR1B, GNPDA1, TIE1, ZBTB4, CORO1A, GJC1, ZEB2, CAMKK1, DBP, AQP1, BTBD19, RPL13A, DTNB, RPS6, DTX1, MAP2K5, WNT8B, ABCC4, CPNE5, PIP4K2A, PLEC, DDIT4, SACK1A, LIMD2, COLEC11, FAM171A1, RAP1GAP2, RABL6, ECE1, PANK4, CDC42BPB, PODNL1, KDM2B, TECPR2, ATXN2, LY6G5C, CISH, PEX10, PDE3B, EVA1B, ATP8A2, STAC2, MLXIP, OSBPL6, EML3, JCAD, NEURL1B, ATP10A, B3GALNT1, SHLD1, PITPNA, ZNF267, EGFL7, ANKS1A, SETD7, NTF3, IL4I1, PLD2, ANPEP, RYBP, KLHDC4, CHD3, CUTA, PSMB8, RASA3, RCAN3, MYH10, IL32, CACNA1C, GRIK3, CNN3, ITGA2B, RAPGEF1, PILRA, FBRS, CAMTA1, CELF1, PTGDR2, MT2A, ANXA13, CCT3, LRRC47, TSEN34, PIPOX, MPRIP, LMO7, MOB3B, RORA, RPH3AL, ZFHX3, GBP5, NFATC2, NTHL1, ARSJ, RHOG, SH2D7, CAND1, DPM2, BIK, IZUMO4, AVP, EML1, ZNF362, PAK4, SPG11, MFHAS1, NRDE2, C19orf44, ADD3, CDC7, KIF7, GPR162, SERTAD2, SMAD6, MDC1, HNRNPA1, PTGFRN, ADK, TM4SF19, FOXD2, IGDCC3, ARAP1, MTSS1, DLG5, CLN5, RASSF5, RFX7, TP63, SCD, ZNF689, TMEM33, ACTG1, ELF3, TM4SF5, SSH1, PSTPIP2, H2AC19, SEMA3A, KLK1, DUSP2, GPRC5C, WNK1, PYCARD, CCDC88C, HK1, KCNAB3, QTMAN, ZNRF1, PANK2, CLASP1, ASIC2, ZNF710, VWCE, GP5, TNFRSF1B, EXT1, KLF16, NCF4, PDZD2, STXBP4, SLC52A3, NEURL3, POP7, NCAPD3, TRAF5, JAML, CD247, RELT, SFI1, RPS5, MAG, LOXL1, NFE2, MS4A15, ADORA2B, WT1, TPM4, TEX19, SMIM3, HAP1, B3GALT2, SBNO2, EGLN1, ARHGEF25, PTK7, FBXL18, MCRIP1, LIME1, ETS2, NKX6-3, TRIP6, FIP1L1, ABTB2, FBLN7, RPL37, NAV2, CAVIN1, FECH, INPP5D, C11orf97, COMMD7, AKT3, TMEM176A, F2RL3, EMP1, LKAAEAR1, CDHR3, MYO1C, LRRN4CL, HOPX, BASP1, KBTBD13, VWF, CRTC1, ANAPC5, PIK3R5, GADD45GIP1, RAB7A, ATOH8, PRDM15, CTTN, RARRES2, DPP9, RALB, EXOC2, MATR3, XXYLT1, DUS2, GMDS, HOXD3, RBMS1, RHOBTB2, CIRBP, FGF23, ELOA, ARL4C, KAZALD1, PARD3, AXIN1, RFXAP, CPA3, LST1, PPP1R15A, ZC3H3, ADORA2A, PTDSS2, CRTC2, NUP210L, SRRM3, PRR15, STXBP5, DISC1, MYG1, TPK1, UBE2G2, BNIP2, ADGRA2, PNMA1, SELENON, GNG12, PLAT, ANKLE1, EFNA5, BACC1, PITPNM2, RGS10, ARID1A, FHOD3, WBP1L, POLK, PLEKHG6, TRIO, HADH, ZC3H12D, GNA12, APBA2, PRRC2A, ABTB3, ADHFE1, CHLSN, ADAMTS14, RNF4, TGFBR2, CAPZB, DNM3, REST, CCDC24, ANGPT2, UBASH3A, CYP1A1, GFI1, GNG7, SYDE1, CPXM2, ITGAM, MYH9, TXNRD1, CTSA, VEGFC, NNMT, PRF1, MEOX1, CREG1, NFKBIL1, IFNL4, ZNF608, FAM110A, INPP5K, PLCL2, SHC1, TIAM2, MAN1A1, PMEPA1, CCDC33, CFAP99, RARG, DNTT, HPSE2, HPN, FXR2, RELL1, NTPCR, C4orf33, CCDC80, UBE2C, SMAD3, PRKG2, CBFA2T3, GRN, BCL11A, MYO5C, C10orf95, RHBDL3, APOM, CDKN1A, TPI1, MBTPS1, B9D1, KRT71, C10orf105, JMJD8, NUDT4, CCDC88B, FNTA, TMEM51, SNX10, IL2RB, TNF, STX2, LPCAT1, DENND1C, ZBTB1, HIC1, CARS2, RIT1, CHCHD4, ACTN1, CHRNA5, UBTD2, BAHCC1, IGSF9B, CLUL1, KIAA0513, TTYH1, GPR39, FSIP1, AHRR, DUSP6, THBS1, DENND1A, RALA, EFEMP2, PDE6G, TRIM69, TDRD10, FASTKD5, HOXA7, MYOM2, TNPO1, GPSM3, SLC11A2, CLK3, HNRNPUL1, RPS12, TNN, NRDC, SACK1G, COL25A1, GALK1, RECQL5, BCAN, GALNT5, HSD17B14, CPNE3, TRPS1, GSE1, TAF1B, JMJD6, RPL4, FYTTD1, RXRB, GTPBP2, NOS1AP, E2F1, DXO, CLSPN, KSR1, CBX5, ELF2, ASAP1, LTB, MEGF6, TIGIT, CLCN6, LINGO3, PLAGL1, OSTN, RPSA, EOMES, ISG15, LDLRAD3, FES, HDGF, ETV6, INPP5E, SERINC5, SKI, SCOC, TNFRSF4, BCL7A, PTH2R, KCNJ8, SH2D4A, ARID5B, PTBP1, CORO1B, KLF2, GALNT16, FAM171A2, POU3F1, PATZ1, PPP1R1B, CFLAR, ANKRD11, EVC, SUMF2, JADE2, ACHE, FBXO5, ADM5, ARHGEF12, ELOVL6, JARID2, NR1H3, ECI1, C16orf95, PLEKHA6, PEBP4, ACOX3, SRRT, MYO1G, FRS3, NCMAP, CCDC71, PRKAG2, ANKRD44, CX3CR1, H6PD, ST7, CAPN3, MBNL1, MAD1L1, PTPRN2, CNTROB, PFKFB3, GRK5, MIDEAS, KIF13B, OSBPL5, POLRMT, CD59, SLC1A5, NEK6, AKAP13, TNRC18, SLC9B2, DYNLL1, IFT122, CCDC40, ZC3H12A, C5AR2, LTB4R, MPI, APOL3, PTK2, RSPH6A, SGCE, MAN1C1, MTURN, MRPL55, BANP, MBLAC1, FCRLB, CACNA1D, ST3GAL1, SYNJ2, PATL2, GAL3ST3, XKR6, PODN, RGS3, SGIP1, ZFAND2B, LMNA, VPS25, ELOVL2, TBC1D16, CRYL1, SLC40A1, RARA, RNF145, PITPNC1, ITGAL, DENND2A, ZFYVE21, SLC45A3, LRRC32, TP73, GDF11, FRMD4A, LMO1, SORBS1, TCEA3, PCDH9, KRT1, PCBP1, DENND4A, GGA2, WNT5B, CNOT12, RUFY4, PIK3IP1, EDARADD, NFE2L3, TOR4A, ITGB5, ETV7, P4HTM, NPM1, MFSD2B, IFITM1, NFIC, BHLHE40, TRAF4, DUS1L, ATF6B, EFCC1, PDLIM7, CNTNAP2, LSM4, PRRT1, COX7A2L, ADAMTS10, DLEU7, ELK3, ENTPD4, MYOM1, PRKCH, HSD17B8, BAD, NEK8, CHML, CLU, PRICKLE2, NPPA, BRCA2, SORL1, B4GALNT4, KCNQ1, RNF44, RPS18, CFAP46, CDK6, NSD1, PCIF1, AGAP2, BST2, ARPC5L, C1RL, EFNA1, TBC1D5, REEP4, DNASE1L2, LATS2, NDE1, PTGDR, SLC50A1, IL7, GSTO2, EME2, RCAN1, DKK3, S100A5, EIF3I, CD2BP2, FLNB, FKBP5, ATF4, HMGA1, PPP1R9B, ZFPM1, NXN, DGKA, RUSF1, PHTF2, GTPBP1, BRF1, C6orf132, SLFN12L, SMOC2, MCF2L, SH2D3C, ZAP70, SEPTIN9, IGF2BP3, PTK2B, TELO2, SPTLC2, NME9, PIP5K1C, SOX13, CREM, PCGF3, RNGTT, TEKTL1, DUSP4, RPS3A, DNMT3A, GLIS1, GAK, MLF2, ARHGAP21, TRMU, MGAT4B, ACAP3, SEMA7A, SLC1A4, KAT6A, APBA3, CEP128, GALNT2, B4GALT1, GAS7, PPAN, CALHM2, ZBTB17, MAS1L, IQSEC1, WDR37, PHF19, ITM2C, TCP11, CENATAC, RPL13, BCO1, FURIN, CHI3L2, TRIM71, NTAN1, CCDC50, ARHGEF3, TLL2, RERE, AK8, IL1R1, TBC1D9, PAFAH1B1, PELI2, CDKAL1, NFE2L2, LACTB2, KIAA1614, TTLL1, ARMC7, EIF2B5, RHBDD2, SYNGR1, ZNF385D, PLXND1, MECOM, TAOK3, PPP1R18, OCLN, C6orf120, NOTCH4, ARHGAP20, LRRC43, SPECC1, S100A4, OPRM1, COL22A1, XYLT1, KMT2A, TNIK, IFT81, RBM20, B4GALT2, CYP26B1, LRAT, EZR, VMP1, EIF4A2, MTERF2, TNFSF14, SOX18, PITHD1, SMG6, REM2, ASB2, INCA1, CARD11, ARHGAP26, CPAMD8, FCN2, KLF11, BAIAP2, KMT5A, TACC1, ACSBG1, AP1M1, ZBTB16, MED15, ALAS1, ARHGAP29, EWSR1, HDAC10, WDR91, RBPJ, TRIM14, SLC43A2, CDYL, PYROXD2, VARS1, DTHD1, DOK2, HIVEP3, ZNF354B, PCF11, TRAF3, ACOX2, SUSD6, CCL2, SNED1, SIK3, KLF6, SEMA4A, SYNGAP1, LTA, BSDC1, LGR6, TACC2, MAP3K14, LRIG1, TCEA2, CEP135, TOLLIP, KLHDC8B, NSMF, GALNS, HNRNPL, CAPZA2, PRRT3, MAPKBP1, TPST1, SLC9A3, CSRP1, FLRT2, MAB21L1, ABCC1, RET, ATF3, FLNC, PSMB9, TACC3, ACACA, TNK2, CCER1, CSF2, FBLN2, PPT2, SLC7A7, CNR2, SIN3B, TMPRSS6, AKAP8L, LHFPL2, CROCC, DMTN, KCNA3, CUX1, ADAP1, TBC1D14, VWA7, TREX1, ADCY9, SYNDIG1, PPP1R13L, SLCO3A1, THRA, HYAL3, ARHGEF26, STIM2, C1orf226, USP7, LRP5, TNFRSF8, PRKCZ, CKMT2, CBFB, HIF3A, NREP, ADGRL1, PIM3, CACNB2
Column: 13148_2026_2048_MOESM2_ESM.xls-Table_S4-Unnamed_1

Genes (1054): GNA12, NFATC2, KCNQ1, RSPH6A, SPG11, GGA2, AMZ1, ERG, CSF3R, PIK3IP1, STK24, TOR4A, SERTAD2, DKK3, ADM5, IRF5, SFSWAP, OSTN, NCMAP, RBMS1, NFKBIA, IGF2BP3, SYNDIG1, ASNS, LPAR6, NOTCH1, CCDC88C, DLEU7, CREB3L4, RGS10, F2RL1, SORCS2, RARRES2, KIF5C, RPS18, FSIP1, SLC11A2, MTRFR, FAM171A2, EML1, FBRSL1, AXIN1, BAIAP2, UBASH3A, HOXA7, B4GALT1, LRRC47, ACOX3, ADGRA2, EOMES, TNN, ADH1C, MAP3K14, PITPNM2, CARS2, GAK, USP22, ASIC2, KBTBD13, ECE1, NEURL3, SLC43A2, TBC1D9, PDE6G, FRS3, MRTO4, APH1B, CYP1A1, ARHGAP20, LTB4R, MYO5C, RPL13A, TRIO, KSR1, TLL2, TLE3, TACC2, EVC2, CPXM2, PLXND1, ZBTB4, CD300A, MRPL55, IMMP2L, PPT2, MXD3, HNRNPA2B1, RPTOR, CDKN1A, CHML, PIP5K1C, DUSP23, CCDC24, SERINC5, ATP5MJ, AKT3, PIK3R5, APBA2, NUP210L, BIK, ARPC5L, CAPN3, EVC, TPST1, BAD, SYNJ2, PIP4K2A, GSTO2, TOGARAM2, PRRC2A, RBPJ, SLC38A10, HNRNPL, EIF3I, VARS1, DDHD1, SNX10, ITIH1, TECPR2, GTPBP1, C3orf18, COL25A1, AVP, RPS6KA4, LRP5, SLFN12L, ARHGAP26, TP63, BTBD19, SIN3B, EXT1, REEP4, BASP1, ABCC4, PPP1R9B, PODN, LTB, MBTPS1, PODNL1, OCLN, APOL3, VWA7, ST3GAL1, TACC3, TPM1, CCER1, MGAT4B, ITGA2B, FBXO5, DBP, THBS1, PEBP4, SLC29A1, ARID5B, COLEC11, MYH9, NPPA, TRAF3, MCF2L, MGAT2, ROR1, CEP135, KLHL6, MPI, STIM2, TRAF4, WDR37, EZR, ATF3, KLHDC8B, DGKA, ETV7, ACOX2, PRICKLE2, ANPEP, PPP1R15A, PRF1, DHRS3, HMGA1, CYTIP, CLN5, SNED1, SPECC1, CNN3, MNMIP1, SIAH3, ARHGEF12, CREM, SMIM3, ZNF267, NREP, ZBTB17, EXOC2, LSM4, CRACR2A, CFAP46, SRGAP3, FIP1L1, SIK2, ADAMTS2, EFCC1, SORBS1, HS3ST3B1, PTPRN2, PCCA, TRIM14, ARHGAP29, TM4SF19, BCL7A, RPSA, DTHD1, MAPKBP1, BMF, CDHR3, BST2, ANKS1A, RBM26, PPP1R1B, DPM2, NNMT, CTSD, ARRB1, ST7, RNF216, NSMF, ARL3, CCDC88B, MAN1A1, ARHGEF3, CRTAC1, MYG1, PLEKHA6, CHCHD4, ACACA, ARF1, IFITM1, NEK6, DGKD, INPP5K, CELF1, NXN, USP2, CAVIN1, FOXA3, SH2D7, MYOM1, ULK4, CORO1B, ADAP1, TTC22, CNTROB, REST, MBLAC1, IL17RC, ADGRL1, AKAP8L, NADK, HLA-DMA, POLRMT, TNRC18, PLCL2, BHLHE40, GAL3ST3, IGDCC3, ARVCF, AGAP2, ECI1, MTSS1, NEURL1B, MCRIP1, CSRP1, COLEC12, CLU, RNF44, BCO1, MEGF6, H6PD, KIAA1614, SETD7, ELF2, NTF3, CACNA1D, LHPP, DCUN1D2, DUSP4, FOXI2, BABAM2, CORO2B, SLCO3A1, ITGAM, RELL1, S100A5, SEMA7A, MS4A15, FBXL18, SCOC, JAG2, RASL12, FES, TNIP2, PDLIM7, ABTB1, MYO1G, KAZALD1, PNMA1, SLC40A1, PABPC4, SYDE1, RBM20, PANK4, PHF19, CYP26B1, STAC2, B3GALT2, NCF4, TNFSF14, SPSB1, GMDS, PLAGL1, EIF4A2, PLD2, GPSM3, RPS6, BRCA2, FOXD2, B4GALNT4, CTSA, RET, DIABLO, ITM2C, SELENON, POLR2I, COQ8B, NT5C1A, CRYL1, PRKAG2, SHLD1, RAB34, ELOA, NKX2-6, TNPO1, FRMD4A, PITHD1, ITPK1, PRSS23, ZFHX3, LKAAEAR1, DISC1, TNFRSF1B, WWOX, NOS1AP, KLF13, GALNT2, INCA1, PPIL2, ADTRP, BAHCC1, CHI3L2, EFEMP2, CX3CR1, CBX7, ACAP3, CFLAR, CLSTN1, CSRNP1, FLNC, PPP1CB, RXRB, INPP5E, GDF11, ATF4, PCIF1, HTR2B, LST1, COMMD7, TOLLIP, RPL37, ZNF710, PPP1R18, CACNA1C, MANF, BSDC1, RCAN1, NFKBIE, ADHFE1, ENTPD4, KCNAB3, ZNF362, CKMT2, PCBP1, PAX5, TTLL1, SEMA3A, LINGO3, ANGPT2, SEPTIN9, ACHE, PTGFRN, TRIP6, NFE2L3, PITPNM1, KCNJ8, MBNL2, ASB2, MFSD2B, HOPX, GADD45GIP1, ANKLE1, PRRT1, MTERF2, ACTN1, TBCD, CCDC40, TNFRSF8, RELT, DDIT4, CD38, NDE1, HNRNPUL1, PSTPIP2, PYCARD, FGF18, ETS2, LASP1NB, CLK3, TNK2, RAD52, UBTD2, SORL1, CACNA2D4, PAK4, ADRA2A, NSD1, FGR, CSF2RB, MOB3B, ARSJ, RORA, PRDM10, RECQL5, VWCE, FAM181B, NWD1, PRKCH, KCNN4, HAP1, TM4SF5, EVA1B, ADARB1, CCDC33, PYROXD2, CPNE3, C6orf132, TRAF5, C5AR2, LIMD2, DNM3, KMT2A, TIE1, RASA3, TGFBR2, HIVEP3, LPIN1, JADE1, TBC1D5, RHBDD2, PRX, SGCE, DNTT, IL32, ARMC7, PDZD2, SACK1G, BCAN, ZBTB16, AHRR, ZFPM1, ZC3H3, CUTA, TPM4, SLC1A4, PATL2, EWSR1, ZNF354B, CCL2, DTX1, MCRIP2, SFRP5, BNIP2, CAPZA2, TAOK3, CDYL, TREX1, RPS12, CACNB2, MYH10, PITPNA, POLR2F, IGSF9B, AVPR1B, LRAT, KCP, SCYL1, RHOBTB2, IQCN, POLQ, SMAD3, CISH, CSNK1G2, ACSBG1, GRM2, CNR2, TCP11, C4orf36, GAS7, VPS25, MRM2, TRMU, RNF39, F2RL3, TIAM2, KIF7, PLEKHG6, FCRLB, PCF11, PTDSS2, IL7, ANKRD44, ATP10A, MDC1, PTGDR, RAP1GAP2, H2AC19, FXR2, IFT122, XPO6, ELF3, MED15, KRT8, NRG2, RALA, EIF2B5, ADK, GRK5, GALNT5, HDAC4, GLIS1, CHLSN, SELENOT, MIB2, NUDT4, DYNLL1, XXYLT1, LMO1, SEMA4A, CTTN, C4orf33, PCDH9, INPP5D, SCUBE2, MFHAS1, PSMB8, KCNIP3, TTYH1, PRKG2, AQP1, ELK3, TP73, SLC2A1, FOXJ3, ARHGDIA, ISG15, SMG6, ANKRD11, PIM3, TDRD10, PRDM15, AP1M1, CBFA2T3, XYLT1, B9D1, GALNT16, NRDC, RGS3, IL1R1, KCTD2, ARPC1B, SRRM3, FNBP1, MBNL1, ADAMTS14, ZC3H12A, CNTNAP2, FLRT2, P4HTM, NEK8, PIPOX, HTT, TELO2, BACC1, WNT5B, EFNA5, NADSYN1, ITGB5, PLEC, CENATAC, SBNO2, NDUFS5, EMP1, GBP5, MPRIP, GNG7, HK3, CYTH4, EME2, CD59, ARAP1, SACK1A, NFKBIL1, SUMF2, MEOX1, PRKCZ, CNOT12, KIF13B, DHRS13, PLEKHF1, MACROD1, ABCC1, ZEB2, RUFY4, FHOD3, GFI1, PSMB9, DENND2A, WNK1, MLXIP, ADCY9, CBX5, NCAPD3, IQSEC1, TSEN34, CLUL1, WNT8B, PTGDR2, SOX13, EGLN1, EEIG1, NR1H3, ZNF689, C1RL, NRDE2, C6orf120, KLK1, CLDN10, OSBPL5, FASTKD5, UXS1, PPAN, EML3, FECH, ST6GAL2, RNF4, SLC52A3, NOTCH4, LRRC8D, SSH1, RARG, TMEM176A, CDC42BPB, MAD1L1, NTHL1, NFE2, PTK7, MAB21L1, SRRT, PARD3, STX2, CYSTM1, CAND1, KRT1, NAV2, ADAMTS10, ZNF385D, WT1, CCDC50, HK1, SETD1B, KAT6A, CPAMD8, CIRBP, GTPBP2, ZKSCAN3, ANAPC16, C19orf44, IL4I1, BANP, ZAP70, IZUMO4, C1orf226, CD2BP2, PSMA7, CHD3, B4GALT2, KLHDC7B, KIAA0513, RERE, IL3, MAP2K5, GPRC5C, GNPDA1, SFI1, TACC1, MECOM, C10orf105, RABL6, PTK2B, BRD9, ZC3H12D, ATF6B, NRROS, USP7, SPTLC2, LPCAT1, PTBP1, DOK2, CFAP99, C10orf95, ADORA2A, GJC1, MLF2, C1QTNF3, SPATA33, FKBP1A, DOK4, NFIC, CREG1, GPR39, SHANK1, RAPGEF1, PMEPA1, CCDC92, OR2B6, CLASP1, DLG5, TBC1D14, ACTG1, CUX1, IRF2BP1, WBP1L, TRIM69, LZTS2, ADO, OPRM1, C11orf97, DUSP6, TEKTL1, ACSF2, RPL4, KIF3C, GPR55, PGAP3, RALB, HOXD3, DNASE1L2, ALAS1, WDR91, TNF, FBLN7, POU3F1, RCAN2, CCT3, SLC7A7, COL22A1, OSBPL6, PATZ1, SEL1L3, GRN, PAFAH1B1, ARHGEF25, SUSD6, MT2A, PELI2, JAML, REM2, PYROXD1, LRRC32, KLF2, ARHGEF26, VWF, PTK6, CAPZB, CDK6, RPL13, TPK1, CC2D2A, ABR, E2F1, KLHDC4, RHOC, PTK2, PPP1R13L, GALK1, UBE2C, ZNRF1, LDLRAD3, PILRA, SH2D3C, SLC45A3, PPARGC1B, BCL11A, PITPNC1, FAM222B, ZP1, TRPS1, SLC9B2, PRRT3, NFE2L2, HNRNPF, CAMKK1, C16orf95, PKM, CPA3, LTA, ANAPC5, STXBP5, B3GALNT1, TCEA2, CYGB, TRPC4AP, EFNA1, FCN2, C1orf174, PCGF3, DXO, RPS3A, UBE2G2, DENND1A, RASSF5, ACOT2, SLC5A4, NTPCR, LRRN4CL, CCDC71, IFNL4, ZFAND2B, DMTN, LATS2, SKI, TXNRD1, ABTB3, CBFB, DUS1L, MIDEAS, PRR29, ELOVL2, LHFPL2, ELOVL6, RUNX3, CDC7, ASAP1, MTURN, ANXA4, CALHM2, JADE2, JMJD8, RYBP, RNF145, PDE3B, RPS5, SIK3, TMEM33, XKR6, RPH3AL, VKORC1, PAOX, PRKAR1B, CSNK2B, SLC9A3, LOXL1, CARD11, LRIG1, KLF16, GPR162, KRT71, ARL4C, HS6ST1, HSD17B8, ATP8A2, FURIN, S100A4, FBRS, TEX19, TMEM114, RFXAP, FYTTD1, DNMT3A, RIT1, CDKAL1, SH2D4A, RAB7A, KCNA3, BCAR3, HDGF, SLC19A1, HYAL3, BRF1, PHF20, JARID2, MYOM2, CPNE5, FNTA, RIPOR2, ZBTB1, VMP1, CRTC2, DUS2, STXBP4, LGR6, GALNS, HSD17B14, MAS1L, RIN3, ATOH8, ARHGAP21, ANXA13, IFT81, ZNF608, CLSPN, HPN, NTAN1, HPSE2, APBA3, LIME1, ADD3, ZDHHC14, CXCR5, VEGFC, COX7A2L, TCEA3, FLNB, TBC1D16, BCL2, PARP1, ELP6, PTH2R, CSF2, AKAP13, THRA, ZFYVE21, CLCN6, JMJD6, SLC1A5, SMAD6, ADORA2B, POLK, ARHGEF1, SCD, TIGIT, PRDM16, TNIK, GSE1, JCAD, DTNB, SOCS3, DYNC2I1, LSP1, APOM, ATP9A, CEP128, SYNGR1, PHTF2, SLC50A1, MAN1C1, CD247, ZMIZ1, SYNGAP1, MYO1C, CRTC1, TMEM51, LY6G5C, DENND1C, PFKFB3, LRRC43, HIF3A, FBXL16, RFX7, ABTB2, PRR15, EDARADD, MAPK13, GRIK3, FBLN2, NPM1, CHRNA5, QTMAN, EGFL7, HDAC10, AK8, MATR3, KMT5A, LMO7, ITGAL, TMPRSS6, LMNA, PANK2, SGIP1, CORO1A, KCNJ11, FAM171A1, LACTB2, CROCC, MAG, DENND4A, RHOG, PXMP4, KLF6, FGF23, KLF11, SRRM2, PLAT, TRIM71, ATP11A, HNRNPA1, CAMTA1, EDN2, GNG12, ITGB2, NME9, PRDX5, SOX18, KDM2B, GPX1, LYN, TAF1B, SMOC2, RHBDL3, DUSP2, HIC1, PEX10, CRYGN, TNFRSF4, CERS4, RNGTT, RCAN3, HPS4, FAM110A, RUSF1, RARA, GP5, SHC1, FKBP5, POP7, IL2RB, GNG11
Column: 13148_2026_2048_MOESM2_ESM.xls-Table_S15-Unnamed_1

Genes (1051): MPI, MRM2, S100A4, PTGDR2, DENND1A, STAC2, BNIP2, PTK6, KCNJ8, DLG5, RARRES2, MRPL55, CSRNP1, FLNC, HOXA7, VEGFC, RPS3A, MYOM2, INCA1, KCNIP3, IQCN, MTSS1, DXO, SLCO3A1, LMO7, SELENON, CX3CR1, HDAC10, POU3F1, SPSB1, SPECC1, ATXN2, RFXAP, RBPJ, IL7, MCRIP2, IGF2BP3, SLC38A10, PITHD1, FBRS, KIF7, F2RL3, SPG11, NCAPD3, CTSA, PCIF1, TNF, IMMP2L, MYH10, LTB4R, ACSBG1, C6orf132, ZFYVE21, LIME1, PYROXD1, CNTROB, NWD1, PDE3B, GRIK3, RPSA, SPTLC2, KLF2, ACOX2, ARF1, DYNC2I1, PABPC4, CAPN3, CCDC92, QTMAN, ACTG1, ASNS, ST6GAL2, SEMA7A, LRRC43, FGF18, ATF3, PTGDR, ADH1C, C19orf44, OSBPL6, ETS2, ZFHX3, SFSWAP, TNIP2, PPP1CB, EXOC2, APOL3, NFE2, WNK1, KSR1, CNOT12, FOXJ3, TNRC18, LSP1, SERTAD2, ARHGAP20, DNM3, ABTB3, GNA12, PPIL2, ADD3, TBC1D5, TNN, AXIN1, CAMTA1, ANPEP, RPS12, ETV7, CACNA1D, RHOBTB2, ANKRD44, SLC19A1, C4orf36, PCBP1, IL17RC, CSF3R, DUSP2, COL25A1, EXT1, KLF6, DNTT, NDUFS5, LPCAT1, SIK2, RAPGEF1, ADO, KLHL6, TNIK, TNFRSF1B, TNFRSF4, LINGO3, BRCA2, GAK, PSTPIP2, RPS5, ZMIZ1, ZFAND2B, BCAN, CCDC88B, GPR55, TBCD, SHLD1, CROCC, MANF, SCUBE2, GALNT16, CRYGN, DLEU7, TTLL1, KMT5A, PTBP1, HNRNPA1, IFT81, CPA3, MXD3, PRX, PIK3R5, ARL3, ACHE, TPM1, MIDEAS, AKAP8L, FECH, AVP, GPR162, FRS3, PRDM10, PDLIM7, ECI1, PAK4, ZNRF1, LATS2, FKBP5, NTF3, PPP1R1B, CLUL1, MYO1C, PLEC, SYNJ2, JMJD6, CBX5, CPXM2, SRRM3, TMPRSS6, KCTD2, VKORC1, TDRD10, CRYL1, TM4SF19, GADD45GIP1, EME2, PRRT3, CORO1A, SACK1A, BCL7A, BCO1, EOMES, RNF216, KLHDC8B, FRMD4A, STXBP5, RBM20, XPO6, ENTPD4, PATZ1, CACNA2D4, TOR4A, IFT122, UXS1, ADRA2A, RASA3, DENND4A, LACTB2, THRA, ZNF689, CNTNAP2, HIF3A, PRKAG2, CORO1B, PTK7, B3GALT2, CHRNA5, IGSF9B, RHBDL3, ARHGEF3, VARS1, IL3, PIK3IP1, TMEM33, ARPC1B, CSF2, C11orf97, LZTS2, LYN, TACC2, SFRP5, CRACR2A, DHRS3, SGIP1, LTA, RGS3, ASB2, RPS6KA4, RALB, PCGF3, KRT1, HS3ST3B1, TACC1, CLCN6, ITGAL, EWSR1, ADGRL1, GNG11, CCT3, RHOC, RPTOR, TACC3, FBLN7, MOB3B, MFHAS1, CD247, RORA, KLF16, TRMU, NFIC, RCAN3, CDC42BPB, LIMD2, AVPR1B, IFITM1, OSBPL5, SLC43A2, PRRT1, FAM171A1, C3orf18, APH1B, FAM222B, IL1R1, ARHGDIA, ANAPC5, CCL2, USP7, LRRC8D, ANKS1A, CDC7, PSMA7, PITPNM2, GALNT5, TEKTL1, TNK2, XYLT1, ZFPM1, FNTA, REEP4, ITPK1, IL32, CLASP1, DGKA, LRAT, CELF1, RNF4, ZEB2, B4GALNT4, GLIS1, NFKBIA, C1QTNF3, KIF3C, ST3GAL1, FGR, CD300A, DNASE1L2, TRAF3, PAOX, THBS1, MPRIP, DOK4, APBA2, PLEKHF1, SLC11A2, CCDC88C, HOXD3, DYNLL1, HDGF, FOXI2, LRRN4CL, NAV2, UBE2C, SFI1, ZNF267, CRTC2, ACOT2, HK3, ARHGEF1, TLE3, TBC1D9, DUSP4, CCDC71, EZR, PRDM15, CREB3L4, BTBD19, NME9, FXR2, JAG2, TRIP6, TBC1D16, MAP3K14, SLC52A3, CTTN, PLCL2, UNC119B, WDR91, ABCC4, PATL2, PIM3, CAPZA2, ADAMTS10, PELI2, MYO5C, USP22, VMP1, ABTB1, MNMIP1, CD2BP2, PHTF2, MDC1, HIVEP3, COLEC11, SORCS2, TBC1D14, CERS4, TXNRD1, LSM4, SSH1, TCEA3, RAD52, CYP26B1, NRG2, FLNB, EIF2B5, MEGF6, RELT, KIAA1614, PRKCH, ATF6B, COMMD7, SNX10, ELOVL6, CYSTM1, VWF, B3GALNT1, MAG, ABR, TRIO, GAL3ST3, MTURN, SHC1, CREM, SYNDIG1, CAVIN1, TEX19, CDKN1A, EEIG1, TMEM176A, DISC1, REM2, SMG6, DENND1C, LPAR6, GFI1, DUS1L, SLC29A1, ADGRA2, H6PD, ELF3, CCER1, GNPDA1, NRROS, FYTTD1, PCF11, PRR29, COQ8B, CFAP99, SACK1G, LOXL1, CSRP1, PANK2, GTPBP1, SIAH3, MATR3, ZNF354B, PTH2R, SCD, TNFSF14, PFKFB3, TRAF4, ARPC5L, TP63, COLEC12, FAM181B, ADK, PAX5, PPP1R15A, JMJD8, KLHDC4, PITPNM1, ELF2, RIN3, MCRIP1, RUNX3, CUX1, C10orf105, POLRMT, HOPX, RPH3AL, TTC22, CFLAR, CSNK2B, ATP10A, ZKSCAN3, WNT5B, OPRM1, RIPOR2, KCNJ11, MGAT4B, KCNAB3, TMEM51, C10orf95, ACAP3, CISH, MYH9, BMF, PPARGC1B, SH2D3C, FBXO5, NADK, BRD9, BAD, NDE1, CIRBP, LASP1NB, ARRB1, ULK4, ZBTB17, PPT2, GNG7, PPAN, B9D1, PSMB9, WDR37, CKMT2, SETD7, WWOX, MLF2, TIAM2, BHLHE40, RAB7A, PTPRN2, EDN2, RAB34, MAPKBP1, AQP1, TNFRSF8, PHF19, MTERF2, XKR6, TMEM114, NOTCH1, PRSS23, GPSM3, RALA, KRT71, DKK3, FLRT2, H2AC19, DTNB, CARS2, PODN, AGAP2, DMTN, BSDC1, ADARB1, CNR2, AK8, MAN1A1, SLC50A1, KLHDC7B, LKAAEAR1, FOXD2, FCRLB, CPNE3, ARSJ, NTAN1, RERE, PLAGL1, FBRSL1, NOS1AP, DENND2A, C4orf33, ATF4, HNRNPA2B1, AMZ1, VWA7, NSMF, TIGIT, ZAP70, ARL4C, MEOX1, HSD17B14, PARD3, CDKAL1, TRIM69, GNG12, PDE6G, C16orf95, OCLN, LTB, OR2B6, GTPBP2, LRRC32, RPS18, EGLN1, PPP1R18, PPP1R9B, FCN2, NFKBIL1, BCL11A, RASL12, HSD17B8, CUTA, ACSF2, FAM110A, ELOA, CACNB2, MBLAC1, INPP5K, CNN3, SIN3B, GBP5, DCUN1D2, PARP1, CBFA2T3, NCMAP, BCL2, P4HTM, PODNL1, DIABLO, CYTIP, RBMS1, ATP8A2, ABCC1, SLC1A4, C1orf226, GPRC5C, CD38, RELL1, BRF1, TPK1, MAS1L, LRIG1, GSTO2, RPL4, RCAN1, DPM2, DNMT3A, MAN1C1, SLC2A1, PLXND1, TAOK3, CLSTN1, LST1, TELO2, LHFPL2, CRTC1, ST7, ARHGEF26, ARHGEF12, PRKAR1B, RARA, SH2D4A, TM4SF5, ARHGAP26, ADORA2B, MT2A, EFNA5, CDHR3, CTSD, ABTB2, KMT2A, BABAM2, TCP11, POLQ, EMP1, GAS7, TP73, SNED1, TIE1, JADE1, IZUMO4, ROR1, TAF1B, SLFN12L, GRN, PLAT, HTT, RHOG, S100A5, AKAP13, PNMA1, RBM26, ARHGEF25, SHANK1, ARHGAP21, MACROD1, BST2, ZC3H3, RXRB, MBNL2, POLK, CAPZB, DDHD1, CLU, RABL6, ADAMTS14, RET, SRRT, DUS2, REST, MED15, IL4I1, SBNO2, PRDM16, ANXA13, ACACA, SYNGR1, LMO1, NRDE2, B4GALT2, EVC, KLK1, SLC1A5, ADM5, EFNA1, LRRC47, RIT1, IL2RB, CLSPN, NFATC2, CLK3, SEL1L3, SRRM2, PGAP3, CORO2B, HLA-DMA, NFE2L3, ANKLE1, CSNK1G2, EGFL7, HPS4, SIK3, ITGA2B, SGCE, CLN5, MFSD2B, CREG1, CLDN10, SCOC, DUSP6, EML1, GJC1, CYP1A1, GALNT2, NRDC, TRAF5, PEBP4, BACC1, JCAD, CYGB, PTK2B, COX7A2L, ARMC7, PHF20, BCAR3, FGF23, HAP1, CCDC40, MIB2, SORBS1, ADORA2A, MLXIP, EVA1B, CCDC33, FKBP1A, MECOM, MTRFR, TRIM71, KCNA3, RAP1GAP2, PRKG2, HIC1, ARVCF, ANXA4, ATP5MJ, ZNF362, CHCHD4, FBLN2, PAFAH1B1, DOK2, AP1M1, PSMB8, CEP135, STK24, C1RL, USP2, POP7, OSTN, MYOM1, LY6G5C, DDIT4, F2RL1, PLEKHG6, SH2D7, HNRNPL, FURIN, NFE2L2, UBTD2, APBA3, INPP5D, SOX13, ADCY9, CAMKK1, PRICKLE2, JADE2, TGFBR2, TSEN34, PTDSS2, FAM171A2, SLC45A3, ZC3H12D, MYG1, RNF44, INPP5E, ANAPC16, RNGTT, JARID2, MGAT2, ISG15, ZP1, PCCA, GPX1, ZNF710, EFEMP2, PANK4, KAT6A, ITGAM, NREP, PMEPA1, KCNQ1, ITGB5, FSIP1, C5AR2, CD59, ELOVL2, HTR2B, PPP1R13L, MYO1G, GMDS, POLR2F, SLC9A3, TTYH1, ADHFE1, CSF2RB, WBP1L, MAB21L1, C6orf120, SKI, RCAN2, BAIAP2, CPNE5, SOCS3, EVC2, PIPOX, ELP6, ACTN1, NTPCR, PLEKHA6, NT5C1A, MAPK13, ATP11A, RASSF5, NCF4, IFNL4, IGDCC3, LHPP, KBTBD13, ERG, UBASH3A, KIAA0513, HMGA1, DUSP23, PEX10, IQSEC1, ZC3H12A, SRGAP3, ZDHHC14, NKX2-6, ACOX3, TRPS1, SYNGAP1, RUFY4, MAP2K5, RNF145, TOLLIP, PYCARD, RFX7, FBXL18, MS4A15, CHD3, PRDX5, CAND1, PXMP4, SMIM3, SUMF2, ARHGAP29, CACNA1C, SLC9B2, RPL37, MBTPS1, PRKCZ, HS6ST1, ARID5B, PYROXD2, FIP1L1, RPL13A, SPATA33, SYDE1, ZNF608, KRT8, KIF13B, DTX1, LPIN1, EML3, ADAP1, ASIC2, CXCR5, PRR15, DBP, LGR6, STXBP4, GSE1, WT1, GALNS, EIF3I, WNT8B, CALHM2, GALK1, TNPO1, FHOD3, ADTRP, RHBDD2, EFCC1, FASTKD5, MBNL1, PTK2, DHRS13, PKM, NXN, HPSE2, ITM2C, CEP128, IRF5, CC2D2A, TECPR2, XXYLT1, SLC5A4, KCP, HNRNPUL1, HNRNPF, MCF2L, NPM1, TLL2, CYTH4, CBX7, TRIM14, CBFB, SUSD6, ZNF385D, NFKBIE, TRPC4AP, ARAP1, APOM, E2F1, GGA2, SERINC5, RUSF1, TPM4, SMAD6, ELK3, NUDT4, NEURL3, POLR2I, NOTCH4, NEURL1B, RPS6, NNMT, CRTAC1, SETD1B, KCNN4, ALAS1, RYBP, SMOC2, ZBTB16, COL22A1, NTHL1, PTGFRN, GP5, TPST1, EIF4A2, HYAL3, RGS10, HDAC4, CCDC50, SMAD3, B4GALT1, NUP210L, ADAMTS2, ITIH1, DTHD1, FOXA3, LMNA, GDF11, PITPNA, SOX18, SELENOT, ZBTB1, ATOH8, SEPTIN9, CARD11, PITPNC1, BIK, MAD1L1, EDARADD, AHRR, SORL1, PIP5K1C, KAZALD1, HK1, GRK5, NADSYN1, NEK6, TOGARAM2, ATP9A, MRTO4, CHML, JAML, STIM2, TCEA2, ECE1, ANGPT2, KLF13, CDK6, GRM2, CCDC24, HPN, PRF1, PILRA, PDZD2, RARG, VPS25, NSD1, KDM2B, KIF5C, TREX1, C1orf174, CENATAC, SLC40A1, ASAP1, FES, LDLRAD3, LRP5, NR1H3, ITGB2, NEK8, AKT3, KLF11, VWCE, PIP4K2A, NPPA, CPAMD8, SEMA3A, PRRC2A, RNF39, CHLSN, BAHCC1, ZBTB4, BASP1, CHI3L2, DGKD, CFAP46, FNBP1, SEMA4A, PCDH9, RPL13, GPR39, PLD2, SCYL1, UBE2G2, CDYL, RECQL5, ANKRD11, STX2
Column: 13148_2026_2048_MOESM2_ESM.xls-Table_S16-Unnamed_1

Paper: PMC12888249 (part 1 of 2)
